Paper: PMC8097490
Gene lists read by software from the paper's tables and supplementary files (Rummagene). Names were converted to human gene symbols, whatever the organism studied; row order is not kept.

Column: JCB_202007055_TableS2.xls-By_proteins-Gene_Symbol
Caption: 2014, we studied the subcellular distribution of these 63 proteins (Fig. 6 B and **Table S2**)  displays the subcellular distribution of the proteins that bind to N-cadherin but not to N-cadherinΔβcat  Click here for additional data file
Genes (35): KRT13 ETFDH SUCLG1 CTNNA1 DBNL CTNNA2 ACTN4 ARG2 PDHB ATP5F1C KRT12 ATAD3A CAND1 MTHFD1L MRPL38 SET MRPS31 MRPL28 DCX PMPCB MRPS2 ALDH9A1 PRDX3 AARS1 PSMB3 PGD RARS2 VDAC3 LDHA KRT4 HADHA DSTN KRT6B CTTN USP10

Column: JCB_202007055_TableS2.xls-By_proteins-Gene_Symbol_1; JCB_202007055_TableS2.xls-By_COMPARTEMTS-Symbol
Genes (62): MRPL46 NDUFA10 MT-CO2 PMPCB DSTN EIF3H RARS2 KTN1 PRDX3 KRT6B SUCLG1 MRPS2 PTGES3 MTHFD1L PSMD1 PDHB PSMC2 HADHA ALDH9A1 CTTN MRPL1 ARG2 CDC42 KRT12 ARHGDIA MRPS31 VDAC3 DCX MRPL38 MRPL28 KRT13 ACSF2 ATAD3A VCL USP10 DBNL ETFDH ACTN4 CA2 COPB1 PSMC5 TPT1 GRPEL1 AARS1 KRT4 MMS19 CTNNA1 MIPEP NDUFA9 PSMB3 FASTKD2 UGDH PHB1 CAND1 LDHA SUCLG2 SET ATP5F1C MRPS9 PGD CTNNA2 PSMC3
